Source: Rummagene, which extracts columns of genes from supplementary tables. Genes are given as human symbols even where the study used another organism, and not in the table's order.

Genes (26): AHR, AR, BAX, BCL2, CASP3, CYP17A1, CYP19A1, CYP21A2, FDPS, GGPS1, GNRHR, HIF1A, ICAM1, IL1B, IL2, LHCGR, MAP4, MAPT, NR1I2, PDCD1, PTEN, PTGS2, TNFSF11, TP53, TUBA4A, TUBB1
Column: 41598_2021_Article_86141.nxml--Target
Caption: All of the 6**2**  Details of docking results between 621 natural compounds from Danggui Beimu Kushen Wan and 21 targets for prostate cancer (kcal/mol)UpperTP53PTENPTGS2HIF1ABCL2BAXCASP3ICAM1IL1BIL2GNRHRARCYP17A1TUBB1TUBA4ALHCGRPDCD1CYP19A1NR1I2AHRCYP21A2

Genes (21): AHR, AR, BAX, BCL2, CASP3, CYP17A1, CYP19A1, CYP21A2, GNRHR, HIF1A, ICAM1, IL1B, IL2, LHCGR, NR1I2, PDCD1, PTEN, PTGS2, TP53, TUBA4A, TUBB1
Column: 41598_2021_Article_86141.nxml--Target_name

Paper: PMC7988104
